Paper: PMC3905792
Source: Rummagene, which extracts columns of genes from supplementary tables. Genes are given as human symbols even where the study used another organism, and not in the table's order.

Column: v1.xml-TABLE_2-Receptor
Genes (12): CD14 CD209 CD40 CLEC1A CLEC1B KLRC1 KLRC2 KLRK1 LRP1 STAB1 TLR2 TLR4
